Paper: PMC12256266
Source: Rummagene, which extracts columns of genes from supplementary tables. Genes are given as human symbols even where the study used another organism, and not in the table's order.

Column: 41388_2025_3415_MOESM2_ESM.xlsx-Commonly_enriched_mRNAs-Gene_name
Genes (183): ACD, ADCY3, ALDOA, AMDHD2, AMER1, AP5Z1, APEX2, ARFGAP1, ASCC2, ATP5MC1, AVPI1, B4GALT2, B4GALT3, BLVRA, CASS4, CDH24, CEBPA, CERS2, CHST2, CLN6, CLUH, COASY, CTNS, CTSB, CXXC1, DDN, DDX41, DEAF1, DENND4B, DHCR24, DHX37, DPAGT1, DPP9, DUSP8, DVL1, E2F4, EDEM2, EEF1AKMT3, ELOVL1, EME2, FAAP100, FADS3, FAH, FANCA, FBXL14, FBXL18, FBXO41, FBXW5, FHIP2B, FOSL2, FRMD8, GAK, GALE, GATD1, GGA1, GLMP, GRAMD1A, H2AC14, H2BC14, H3C3, H3C8, H4C12, HGH1, HGS, INTS5, IRS1, KIAA2013, KLHDC4, KRABD3, LEF1, LENG8, LETMD1, LPCAT3, LPCAT4, LPXN, LRFN4, LRRC14, MCRS1, MFHAS1, MLF2, MLLT1, MOGS, MYBL2, NCF4, NCKIPSD, NCLN, NDOR1, NFKBIE, NISCH, NLE1, NOB1, NPC2, NXF1, OXA1L, P3H1, P4HB, PCNX3, PCYT2, PEX11B, PFKFB3, PHGDH, PIEZO1, PIGU, PKD1, PLIN2, POLRMT, PPP1R37, PPP2R1A, PPP6R1, PPRC1, PREB, PROCR, QSOX1, RARG, RELA, RFT1, RNASE1, RNPEP, RUSC1, S100A11, SASH3, SCAF1, SCAMP3, SCARB1, SCMH1, SCRIB, SCYL1, SEC61B, SETD1A, SHMT2, SHPK, SLC17A9, SLC19A1, SLC25A44, SLC35C1, SLC38A7, SLC41A3, SLC61A1, SLC68A1, SLC6A8, SLC75A1, SLC7A5, SMG5, SMPD4, SNAPC2, SNAPC4, SPATA2, SSR2, TAF1C, TBC1D24, TCTN3, TEF, TGFBRAP1, THAP4, THEM6, THOP1, TIGD5, TMEM120B, TMEM138, TMEM259, TNPO2, TOB2, TONSL, TPCN1, TPRN, TRMT61A, TSEN54, UAP1L1, USP36, VAC14, VAT1, WDR90, ZDHHC8, ZFAND2A, ZFYVE19, ZMIZ2, ZNF142, ZNF296, ZNF574, ZNF581, ZNF598, ZNF865, ZNRF3
